Paper: PMC12597476
Source: Rummagene, which extracts columns of genes from supplementary tables. Genes are given as human symbols even where the study used another organism, and not in the table's order.

Column: jat-32-1447.nxml-Supplemental_Table_1-Target
Genes (8): CD68, CD4, SELL, IL17A, CD8A, CD44, HLA-C, PTPRC
